Source: Rummagene, which extracts columns of genes from supplementary tables. Genes are given as human symbols even where the study used another organism, and not in the table's order.

Genes (9): BACH2 BCL2L11 CDK6 CTLA4 PTPN2 PTPN22 SH2B3 STAT4 TNFSF11
Column: 13073_2020_Article_797.nxml--Genes
Caption: For each of **1**  Disease-associated SNPs identified through subset-selected FDR (ssFDR) < 0.01 amongst driver SNPs belonging to disease-significant components. Genes listed are nearby genes previously mentioned in the literature for the listed disease or basis diseases associated to this SNP, and are intended to indicate location; no evidence for gene causality has been assessed here. Where no basis diseases are associated with the SNP at genome-wide significant threshold (GWsig, p < 5 × 10−8), the strongest association and its p value are shownPTPN22BCL2L11IRF1/IL5SH2B3STAT4CTLA4PTPN2IRF1, IL5BACH2CDK6TNFSF11CD2, CD28TSLP, WDR36, CAMK4SUOX, IKZF4

Genes (25): CCL2 CCL27 CCL5 CCL7 CSF1 CSF3 CXCL1 CXCL8 CXCL9 HGF IL10 IL13 IL16 IL17A IL18 IL2 IL4 IL5 IL6 IL7 IL9 KITLG MIF TNFSF10 VEGFA
Column: 13073_2020_797_MOESM2_ESM.xlsx-Table_S7_-_Ahola-olli_Cyto-Table_S7_Cytokine_concentration_data_from_Ahola-olli_et_al_projected_on_to_the_basis_N0_indicates_number_of_samples_analysed
Caption: samples of European ancestry for which full summary statistics were publicly available (Additional File **2**)  Additional file 2: Tables S1-S8. Summary of input datasets, sources, and sample sizes

Paper: PMC7687775
